Paper: PMC5462485
Source: Rummagene, which extracts columns of genes from supplementary tables. Genes are given as human symbols even where the study used another organism, and not in the table's order.

Column: main.nxml--Protein
Caption: proteins, more than 75% were present in DPCs induced by both 6-TG+UVA and ciprofloxacin+UVA (**Table 1**)  DNA repair proteins most vulnerable to crosslinking by 6-TG+UVA and ciprofloxacin+UVAAPEX (APE1)BLMDDB1DUTFEN1 (DNase IV)LIG1LIG3MRE11AMSH2MSH6PARP1 (ADPRT)PCNAPOLD1POLD3POLE3PRF19 (PSO4)RAD50REQL (REQ1)RPA1XRCC1XRCC5 (Ku80)XRCC6 (Ku70)MGMTMMS19MPGNBN (NBS1)NUDT (MTH1)POLE1PRKDCUBE2N (UBC13)CHAF1A (CAF1)FANCD2FANCIMSH3TP53TP53BP1 (53BP1)WRN
Genes (25): BLM DDB1 DUT FANCD2 FANCI LIG1 LIG3 MGMT MMS19 MPG MRE11 MSH2 MSH3 MSH6 PCNA POLD1 POLD3 POLE POLE3 PRKDC RAD50 RPA1 TP53 WRN XRCC1
